Paper: PMC6884764
Source: Rummagene, which extracts columns of genes from supplementary tables. Genes are given as human symbols even where the study used another organism, and not in the table's order.

Column: 40425_2019_810_MOESM1_ESM.docx-0-Supplemental_Table_S1_Lower_limits_of_quantification_LLOQ_of_analyte_data_from_ThermoFisher
Caption: A schematic design of the study is shown in Additional file **1**  Additional file1: Table S1. Lower limits of quantification (LLOQ) of analyte. Table S2. Real-time PCR probes for T cell immune checkpoint gene expression used in this study. Table S3. Covariates of unconditional logistic regression model, multivariate Cox proportional hazard model for recurrence and survival. Table S4. Circulating levels of soluble immune checkpoint proteins in ccRCC patients. Table S5. Association with sTIM3 with death risk of ccRCC patients stratified by clinical stage. Table S6. Risk scores of soluble immune checkpoint biomarkers for ccRCC survival. Table S7. The correlation between circulating checkpoint level and T cell functions. Table S8. Tumor expression of immune checkpoint genes and association with ccRCC overall survival in the MDACC and TCGA cohorts. Figure S1. Schematic design of the study. Figure S2. Tumor and normal tissue expression of immune checkpoint genes in ccRCC patients derived from TCGA database. Maroon boxplot indicates tumor tissues (N = 533), and green boxplot indicates normal tissues (N = 72). Wilcoxon rank sum test was used in the comparison analysis. *indicates P < 0.05
Genes (9): CD27 CD80 CD274 TNFRSF14 PDCD1LG2 TNFRSF18 BTLA IDO1 CD28

Column: 40425_2019_810_MOESM1_ESM.docx-1-Supplement_table_S2_Real-time_PCR_probes_for_T_cell_immune_checkpoint_gene_expression_used_in_this_study
Genes (14): BTLA CD274 CTLA4 PDCD1 CD27 PDCD1LG2 IDO1 CD3E HAVCR2 CD28 LAG3 TNFRSF9 TNFRSF14 GAPDH

Column: 40425_2019_810_MOESM1_ESM.docx-7-Supplemental_Table_S8_Tumor_expression_of_immune_checkpoint_genes_and_association_with_ccRCC_overall_survival_in_the_MDACC_and_TCGA_cohorts
Genes (12): LAG3 IDO1 PDCD1 BTLA HAVCR2 TNFRSF14 PDCD1LG2 CD274 CD28 TNFRSF9 CD27 CTLA4
